Source: Rummagene, which extracts columns of genes from supplementary tables. Genes are given as human symbols even where the study used another organism, and not in the table's order.

Genes (6): APOA5 HIF1A LIMA1 LPL MLXIPL TRPC4
Column: pone.0229922.s005.docx-0-Gene
Caption: potential cation channel subfamily C member 4 and LIMA1 (LIM domain and actin-binding 1) (**S1 Table**)  SNPs associated with low disease prevalence.(DOCX)  Click here for additional data file

Paper: PMC7058291
